Source: Rummagene, which extracts columns of genes from supplementary tables. Genes are given as human symbols even where the study used another organism, and not in the table's order.

Genes (23): ADCY8, B3GAT1, BLTP2, CFAP61, CILK1, CLIP4, CLSTN2, DIP2C, DLGAP2, EDN3, ERCC6, ERI3, ESRRG, GABRP, MACROD1, MAPK8IP1, MICAL3, OLFM2, PEX14, PRTG, SHOX, WDR90, ZFAT
Column: 12943_2021_1472_MOESM5_ESM.xlsx-Table_S3c-Unnamed_6
Caption: we evaluated the potential off-target genes of our designed sgRNAs using the Cas-OFFinder (Table S**3**)  Additional file 5: Table S3a. The potential off-targets of FOXP3 accessed using the Cas-OFFinder off-target searching tool. b. The potential off-targets of XIST accessed using the Cas-OFFinder off-target searching tool. c. The potential mismatch ≤4 off-target regions accessed using the Cas-OFFinder off-target searching tool. d. The potential mismatch ≤4 off-target regions accessed using the Cas-OFFinder off-target searching tool

Genes (20): ABCD3, ASXL2, ATP2B2, BCAS1, CTIF, FBH1, GATB, IGF2BP2, IQSEC3, LDHB, MAMDC2, NCKAP5, PTPRT, SEL1L, SLIT3, SMAD3, TBL1Y, TJP1, VAMP4, YEATS2
Column: 12943_2021_1472_MOESM5_ESM.xlsx-Table_S3d-Unnamed_6

Paper: PMC8819949
